Paper: PMC7694877
Gene lists read by software from the paper's tables and supplementary files (Rummagene). Names were converted to human gene symbols, whatever the organism studied; row order is not kept.

Column: v1.xml-Table_1-Gene
Genes (16): BMP1 WNT1 CRTAP FKBP10 TMEM38B MBTPS2 SERPINH1 TENT5A PPIB IFITM5 SP7 MESD P3H1 CREB3L1 SERPINF1 SPARC
